Gene lists read by software from the paper's tables and supplementary files (Rummagene). Names were converted to human gene symbols, whatever the organism studied; row order is not kept.

Genes (8): SOCS2, SOCS1, SOCS5, SOCS4, SOCS6, SOCS3, SOCS7, CISH
Column: v1.xml-Table_1-SOCS

Paper: PMC2597703
